Paper: PMC9975763
Gene lists read by software from the paper's tables and supplementary files (Rummagene). Names were converted to human gene symbols, whatever the organism studied; row order is not kept.

Column: S0022215122000846sup001.docx-1-SNV
Caption: click here to view supplementary material
Genes (450): OSBPL1A, TFB1M, CNTN5, IMMT, IL31, RYR1, ANKRD18B, BRIP1, SLC25A2, RFC2, MMAA, UTP3, NRAP, MNMIP1, HAND2, DROSHA, TAS2R43, PLIN4, PFKFB4, CCBE1, MPP3, JAK3, BTF3, UBE2N, MMEL1, SLC25A30, FGFR3, HUWE1, OR2T8, CREBBP, OR2L8, CTAGE1, CCDC188, CIMIP6, TRAPPC10, KIF25, KMO, TTN, FNIP2, RALYL, MAML2, FRMPD2, REV1, CDH18, EARS2, TESK1, NAP1L4, KIAA0586, MADD, AGBL5, LRRFIP1, CEP192, EHHADH, RAVER2, SNUPN, ANKRD27, CILP2, PCSK1, LAPTM4B, CTNNA2, ARSD, HIRIP3, ZNF398, SALL3, OR5K3, TP53, GRIN2B, PCDH11Y, CPNE4, RABL6, YTHDF1, LPIN2, RAB26, ZDHHC11, STK33, GDI1, PDCD10, PHKA2, ANO9, JPH2, GATAD2A, ABCB5, AGAP2, ZNF618, MUC4, SLC9A1, BDP1, AMN1, TMEM39B, OR2A7, COX18, RMI1, ACOT8, SP8, PTPRO, REM1, RGS22, NONO, DAAM1, LXN, DOCK4, POLR2G, PHETA2, CLIP3, UBXN4, SLC6A5, CDKN2A, RFPL1, HYKK, TLR5, VDAC2, SLC33A1, PCDHGA9, LEO1, ANKLE1, MYLK, GPT2, NCOA3, ACSL4, GPR19, SLC4A4, ZNF182, SLC2A9, NAA10, MGAM2, TCP11, RUNX1T1, VSX1, SCAPER, SEPHS2, DPRX, GLYCTK, GPC6, DBH, PLOD1, CD96, BBS1, MAP3K6, INTS1, ZFHX4, NRDC, FANCI, CPT1A, RNF130, MYO15B, COG4, WIPF3, IGDCC3, DNAH5, MYL11, CNR2, ZNF563, MB21D2, UNC80, CCT6B, REPIN1, FAM186A, UBA7, PLD1, RWDD2A, GNB2, VAV1, CDK13, CACNA1F, DCLRE1A, PIGW, NCKAP1, PCDHA11, ARHGEF9, RAD54L2, MEGF6, SUSD2, BPIFB6, SOD1, RBM17, VWA5A, PCSK5, CUBN, TOP3A, MPDZ, TENT5B, SEMA4C, DNAH7, PTGFR, LRRC49, SPX, HSPG2, APBA2, JPT1, ANTXR1, KLK11, TAS1R1, ZNF736, ITGA4, SAMD9L, LRRC7, PACRG, CMYA5, MRC1, PDE4D, KLHL23, DUSP16, ADAM10, PLEKHG3, OBSCN, KCNU1, ADAMTSL2, USP38, SPACA1, IFT74, PKP3, PCLO, RHOBTB1, ERI1, ZC3H18, MTM1, SMPD3, ZDHHC8, MINK1, SAXO5, CROCC, IFNLR1, RNF111, LRP1B, MRPL2, DRC9, PLK3, CFAP54, SLCO1B3, TAAR5, TBC1D30, CA3, CAPSL, EIF2B5, KCNA7, HLA-C, DPYSL4, ZFP92, TNIK, MUC2, SLC6A16, ATP2B3, PDE3A, PKDREJ, SCARA5, CSRNP1, ALKAL2, APOBEC3B, CDC42BPA, MUC6, CCL24, KLHL32, DDX1, WDR72, ADPRH, DOCK9, KLHL21, COG7, NOTCH1, BAHD1, RAG1, ADRA1A, LDAF1, HABP2, DBN1, SH2D3C, DLC1, CD70, SLC22A4, TCEA3, BBX, FBXW2, FAM180A, AVL9, HM13, SIGLEC1, EBI3, SCN11A, CNTNAP4, KIF2B, MAST2, GPR32, HRNR, MYO1B, FAT4, SETD5, CSPG4, NIBAN1, IGSF22, ZER1, ADAMTS19, KCTD9, DSP, FNDC3B, MEIS3, SPTA1, OTOP3, NPAS1, KBTBD8, COL6A5, PLEKHA3, ZNF830, LPIN1, ESCO1, SPG11, NYX, PLXNB2, ADGRA2, NAV1, CXCL14, PON1, WNK4, RASGRP3, CROCC2, TRIP12, EPB41L3, DLX2, DDX52, KRTAP9-2, RANBP1, TAB2, TMEM181, MTUS2, NSD3, BTAF1, NEB, BPIFA2, MUC12, ADAMTS17, CSF2RA, MMS22L, SPON2, NWD2, CNTN2, LTN1, SLIT2, TRAPPC9, PLAAT5, HSPD1, CKB, CIC, SALL2, RHBG, HTD2, SUPT5H, BTNL9, GIPC1, CSTF1, RGL3, MEF2C, PTPRF, INTS6L, TEPSIN, VWF, CSMD1, OXCT1, RTL5, MEGF10, GRM5, ZNF536, MAP2, SCLT1, MAGEC1, SLC49A4, KCNQ3, CYP2A6, GMDS, KCNT2, MROH2B, COL20A1, MAP1B, BRD2, DUSP6, STT3A, OR4N2, KCNA10, ESRRG, XIRP1, CNTNAP2, FXYD4, AJM1, PARP4, DDX3X, TEP1, SDHAF2, ARHGEF17, GLDC, GBP3, ARID4B, CTSA, PLXDC1, IFI30, TXLNG, PODXL, USP1, CCAR1, LRBA, AHNAK2, UNC13C, DPP7, DBNL, DCHS2, KRTAP1-3, RASA1, TMPRSS9, SPTAN1, EPYC, LRRC75B, TMEM247, CEACAM19, PRR32, GPC5, MYO7A, FMN1, HECTD1, NFASC, MAPK15, DNAH6, FBXO28, CD248, RNF24, B4GALNT4, SWI5, CPXCR1, RNASE13, FNBP4, RPL10, NDST4, TFEB, MSX1, CRYBG1, CAMKK2, PERM1, SF3B3, MTNR1B, RIBC2, BRSK2, ZEB1, ATP23, PTPRU, GARIN6, MRPS2, FNDC8, KIF3C, AK7, FCGBP, PNLDC1, FAM178B, SLC10A1, NABP2
